Paper: PMC8654733
Gene lists read by software from the paper's tables and supplementary files (Rummagene). Names were converted to human gene symbols, whatever the organism studied; row order is not kept.

Column: DataSheet1.docx-3-Table_S5_Association_of_hub_genes_expression_with_clinicopathological_parameters_of_GC_based_on_TCGA_data; pore-27-1609955.nxml--Hub_genes
Caption: Click here for additional data file
Genes (17): COL1A2, COL11A1, ADAMTS2, VCAN, COL12A1, COL4A1, THBS2, COL5A2, BGN, MMP9, TIMP1, COMP, COL5A1, COL1A1, SERPINE1, SPP1, SPARC

Column: pore-27-1609955.nxml--Gene_variable
Caption: COL5A1, SPARC, COL11A1, and COMP expression levels were related to OS in GC patients (**Table 2**)  Prognostic roles of hub genes’ mRNA expression in GC based on TCGA dataHR (95% CI)MMP9COL1A1COL1A2TIMP1SPP1THBS2VCANBGNSERPINE1COL4A1COL5A2COL5A1SPARCCOL12A1COL11A1COMPADAMTS2AgeGenderTNMGrade
Genes (18): SPP1, BGN, COL1A1, COL5A2, COL1A2, COL11A1, THBS2, COL4A1, SERPINE1, TIMP1, SPARC, VCAN, TENM1, COL12A1, ADAMTS2, COL5A1, COMP, MMP9
